Source: Rummagene, which extracts columns of genes from supplementary tables. Genes are given as human symbols even where the study used another organism, and not in the table's order.

Genes (9): CD63, CD81, CDH5, KRT19, SNAI2, TJP1, TWIST1, VWF, ZEB1
Column: mmc1.pdf-1-Protein

Paper: PMC11737509
